Paper: PMC8191979 (part 2 of 2)
Gene lists read by software from the paper's tables and supplementary files (Rummagene). Names were converted to human gene symbols, whatever the organism studied; row order is not kept.

Column: pone.0253037.s007.xlsx-Brain_only_altered-Transcription_factor
Caption: their target genes were upregulated in the brain of HD patients (Fig 4 and **S6 File**)  Results of transcription factor enrichment analysis.(XLSX)  Click here for additional data file
Genes (56): BAZ2A, CAMTA2, DLX1, EEA1, EGR2, EGR3, FOXK1, FOXP4, GABPA, HEY1, HIC2, HIVEP3, HMGN3, JRK, MAZ, MBD1, MLXIP, MTF2, MYNN, MZF1, NFIC, NFYB, PPARD, PRMT3, PRR12, RFX1, RFX3, RXRB, SCRT2, SNAI3, SNAPC4, SRCAP, TBPL1, TFAP4, ZBED4, ZFP41, ZGPAT, ZNF142, ZNF213, ZNF226, ZNF292, ZNF341, ZNF346, ZNF500, ZNF574, ZNF598, ZNF624, ZNF639, ZNF646, ZNF687, ZNF70, ZNF706, ZNF707, ZNF746, ZNF777, ZSCAN22

Column: pone.0253037.s007.xlsx-Blood_only_filtered-Transcription_factor
Caption: their target genes were upregulated in the brain of HD patients (Fig 4 and **S6 File**)  Results of transcription factor enrichment analysis.(XLSX)  Click here for additional data file
Genes (38): ADNP, AKAP8L, EBF2, ELK3, FOSL2, FOXJ2, HOXA1, LYL1, MAFK, MZF1, NANOG, NFAT5, NFE2L2, NFIB, PBX3, PREB, SP3, SRY, STAT1, TCFL5, TFE3, TGIF2, TP73, TSC22D1, VEZF1, ZBTB16, ZBTB24, ZBTB40, ZNF107, ZNF140, ZNF189, ZNF217, ZNF267, ZNF331, ZNF45, ZNF468, ZNF516, ZNF75D

Column: pone.0253037.s002.xlsx-Brain-Name
Caption: score < 0.05 that were among the most altered genes in the analysed datasets (**S1 File**)  Genes with robustly altered mRNA levels in the brain and blood of HD patients.(XLSX)  Click here for additional data file
Genes (736): AADAT, AARS1, ABCA3, ABCB8, ABCC10, ABCF3, ABHD10, ABI2, ACIN1, ACO2, ACP1, ACTN4, ACTR10, ACTR3, ACTR3B, ACTR6, ACYP2, ADAM11, ADAMTS13, ADAMTSL2, ADCY6, ADCY9, ADCYAP1, AGBL5, AIG1, AKT1, ANAPC10, ANKFY1, ANKRD11, ANKRD9, AP1B1, AP1S2, AP2A1, AP3D1, AP3S1, APBA3, APBB3, APC2, ARF4, ARHGEF11, ARHGEF17, ARSA, ASB6, ASXL1, ATG16L2, ATG2A, ATG9A, ATN1, ATP13A1, ATP13A2, ATP1A3, ATP6AP2, ATP6V0A1, ATP6V1G1, ATRNL1, ATXN2L, ATXN7L2, AUH, B3GALNT1, BAZ2A, BCORL1, BET1L, BEX4, BMP8A, BRD4, BRMS1L, BSDC1, BZW1, C17orf58, C1D, C1QTNF4, C1orf52, C5orf22, C6orf62, CABIN1, CABLES2, CACNA2D1, CAD, CALB1, CALCOCO1, CAMTA2, CAND2, CAP2, CARM1, CBLN4, CBR4, CBX3, CCDC142, CCDC43, CCDC50, CCDC59, CCDC9, CCDC90B, CCKBR, CCNC, CCND2, CCNF, CD200, CDAN1, CDC123, CDC27, CDC42, CDC42BPB, CDC42SE2, CDIPT, CEP15, CEP250, CFH, CFHR1, CHCHD7, CHERP, CHIC1, CHMP5, CHST12, CHST5, CIZ1, CKM, CLCN6, CLCN7, CLEC16A, CLIP2, CLNS1A, CLPTM1, CNOT3, CNOT7, COL6A1, COMMD8, COQ10B, CORO2B, CPSF1, CPSF6, CPT1B, CRAT, CRELD1, CRH, CRHR2, CSNK1D, CYCS, CYRIA, DAGLA, DARS1, DAZAP2, DBF4B, DBH, DCDC2B, DCK, DCTN6, DDN, DEF8, DENND4B, DGCR2, DGKQ, DHX30, DHX34, DLEU7, DLST, DLX1, DNAH1, DNAJC19, DNAJC8, DOK3, DORIP1, DPH1, DPH2, DPM1, DPY19L2, DPYSL4, DQX1, DYNC2LI1, EBAG9, ECHDC1, EDC4, EEA1, EEF1E1, EGR2, EGR3, EID1, EIF3M, ENOPH1, ENY2, EPS15L1, ERCC2, ERH, EXOSC9, EYA3, EZH1, FAIM2, FAM133A, FAM78A, FANCF, FASN, FASTKD3, FBXL17, FBXL5, FBXO3, FEZ2, FKBP3, FLCN, FOXK1, FOXP4, FOXRED1, FRMD4A, FRMPD2, FXR2, G6PD, GAA, GABARAPL2, GABPA, GABRA4, GABRA5, GAD1, GAK, GALNS, GAS6, GBF1, GCC2, GET1, GGA2, GGA3, GLOD4, GMPPB, GNG3, GNRH2, GOLGA1, GOLGA3, GPATCH2, GPI, GPR146, GPR173, GPT, GRAMD1A, GRAMD1B, GTF2A2, GTF3C1, GTPBP1, GUF1, GYS1, HAP1, HCFC1, HCN2, HDAC2, HDAC5, HDAC6, HDAC9, HECTD3, HEY1, HGS, HIC2, HIF1AN, HIGD1A, HIPK3, HIVEP3, HMCN2, HMGB1, HMGN3, HOOK2, HOPX, HPS1, HRAS, HSPB3, HUWE1, IER3IP1, IFT140, IGF1, IGHMBP2, IMMP1L, INPP5E, INTS1, INTS3, INTS5, ISCA1, ISOC1, ITGA2B, JRK, KATNIP, KBTBD6, KCNC3, KCNF1, KCNJ9, KCNK12, KCNQ2, KCNT1, KIAA0232, KIAA0513, KLC2, KLC4, KLHL26, KPNA4, KRABD3, LDLRAD3, LEMD3, LETM1, LHFPL4, LMBRD2, LMO3, LRCH2, LRP1, LRRC14, LRRC40, LRRC41, LRRC4B, LRRC7, LRRC8A, LRRK1, LSM14B, LSM5, LTBP3, LYRM1, LYSMD2, LZTR1, MAD2L1, MAP3K3, MAP3K7, MAP4K3, MAPK8IP3, MAPT, MARK2, MAST1, MAST2, MAST3, MAT2B, MAZ, MBD1, MBIP, MCTP1, MED10, MED12, MED15, MED16, MED24, MED25, MED4, MED7, MEGF8, MEN1, MGAT3, MGRN1, MIB2, MIER1, MINK1, MKNK1, MLLT1, MLXIP, MOCS2, MORC2, MPV17, MRPL22, MRPL28, MRPL3, MRPL32, MRPL50, MRPS10, MRPS18C, MRPS25, MRPS28, MRPS35, MRPS9, MTCH1, MTF2, MTHFR, MTMR6, MUC3A, MYBBP1A, MYH9, MYNN, MYO18A, MZF1, NCBP2, NCKIPSD, NCOR2, NDOR1, NDST2, NDUFA5, NDUFB5, NDUFB6, NDUFC2, NEFH, NEIL1, NETO2, NF2, NFIC, NFRKB, NFU1, NFYB, NLGN2, NOL6, NOL7, NOVA2, NPLOC4, NRSN1, NUCKS1, NUDCD1, NUP133, NUP188, NUS1, OCIAD1, OGDH, OGFOD1, ORMDL1, PACS1, PACSIN1, PAIP1, PAK1, PAK1IP1, PANK3, PC, PCDH8, PCDHA11, PDCD10, PDCD2, PDCD5, PDHB, PDK2, PDZD7, PEX3, PFAS, PGRMC1, PGS1, PHF10, PHF20L1, PHTF2, PI4KA, PIGS, PITPNM2, PLCG1, PLEKHA6, PLEKHH3, PLEKHM1, PLK1, PM20D2, PMPCB, PMS1, POLG, POLH, POLN, POLR1A, POLR2A, POLR2K, POLR3F, POLR3K, PPA2, PPARD, PPCS, PPIL2, PPP1R13B, PPP1R2, PPP2CA, PPP2CB, PPRC1, PRDX3, PRKAR1A, PRKRA, PRMT3, PRNP, PRPF40B, PRPF8, PRR12, PSMA1, PSMA3, PSMC6, PSMD10, PSMD2, PSMD8, PTCH2, PTPN23, PTPRF, PTPRS, PTPRU, PTS, QRICH2, RAB11A, RAB11FIP3, RAB14, RAB18, RAB28, RAB2A, RAB40C, RABGGTB, RAD17, RAI1, RALA, RANBP3, RANGAP1, RAP2C, RAVER1, RB1CC1, RBM17, RBM26, RBP4, RCN2, REXO1, RFX1, RFX3, RGL2, RGS4, RHCG, RIC8A, RIMBP2, RLIG1, RNF11, RNF123, RNF40, RNF44, RNPEPL1, RNPS1, RPA3, RPAP1, RPGRIP1L, RPL15, RRP12, RTEL1, RUSC1, RUSC2, RXRB, RYK, SAP130, SARM1, SAV1, SBF1, SCAF1, SCAMP4, SCAP, SCG2, SCGB1C1, SCLY, SCN3B, SCOC, SCRT2, SEC16A, SEC24C, SETD1A, SETD1B, SEZ6L2, SGPP1, SH2B1, SH3BP5L, SIPA1L3, SIRT3, SKIC2, SKP1, SLBP, SLC10A4, SLC22A17, SLC25A30, SLC25A46, SLC27A4, SLC30A5, SLC32A1, SLC35A4, SLC35C1, SLC38A12, SLC39A13, SLC43A2, SMAD2, SMG6, SMN1, SNAI3, SNAPC4, SNED1, SNRPD1, SNX27, SNX3, SPA17, SPAG16, SPATA7, SPCS2, SPHK2, SPTAN1, SPTBN4, SRCAP, SRP19, SRP9, SRPK2, SRRM2, SSB, SSBP1, SST, SSTR1, STK11, STK11IP, STK35, STK36, STK38, STUB1, STX12, STX7, SUB1, SUMO1, SUMO2, SUPT5H, SUPT6H, SVIP, SYMPK, TAF1, TAF1C, TAF6, TAOK2, TARS2, TBC1D10C, TBC1D25, TBC1D9B, TBCA, TBCD, TBPL1, TCEAL1, TCEAL8, TCOF1, TFAP4, THOC2, THOC7, THUMPD1, TIMM9, TLCD3B, TLR9, TM2D1, TM9SF3, TMCO1, TMEM126A, TMEM126B, TMEM128, TMEM14A, TMEM14B, TMEM158, TMEM161B, TMEM17, TMEM184B, TMEM50A, TMEM65, TMEM68, TMEM87B, TMEM9B, TNIP1, TNRC18, TOB1, TOM1L2, TOX3, TRAPPC6B, TRIM23, TRIM38, TSLIG3C, TSNARE1, TSNAX, TSPAN3, TTBK1, TTC28, TTLL12, TUBGCP6, TYRO3, U2AF2, UBAP2L, UBE2A, UBE2D2, UBE2E1, UBE2E3, UBE2O, UBE2S, UBR4, UCHL3, UFM1, UNC119, UNC50, UPF1, USP11, USP19, USP2, USP20, USP35, VAC14, VAMP1, VAPA, VAV2, VBP1, VGF, VIP, VKORC1L1, VPS13C, VPS37A, VPS53, VRK1, VWC2, WBP4, WDR6, WDR75, WDR81, WDR89, WDR90, WDTC1, WFIKKN1, WSB2, WTAP, XYLT2, YARS1, YEATS4, YIPF5, YWHAH, ZBED4, ZC3H18, ZC3H3, ZCCHC12, ZDHHC13, ZDHHC17, ZDHHC21, ZDHHC6, ZDHHC8, ZER1, ZFAND1, ZFP41, ZFYVE1, ZFYVE16, ZGPAT, ZMIZ1, ZMIZ2, ZMYM3, ZMYND11, ZNF142, ZNF213, ZNF226, ZNF292, ZNF341, ZNF346, ZNF500, ZNF574, ZNF598, ZNF624, ZNF639, ZNF646, ZNF687, ZNF70, ZNF706, ZNF707, ZNF746, ZNF777, ZNFX1, ZRANB2, ZSCAN22, ZWILCH

Column: pone.0253037.s002.xlsx-Blood-Name
Genes (647): ABCE1, ABHD3, ABI1, ABLIM1, ABO, ABRAXAS2, ACADM, ACAP2, ACAT1, ACBD3, ACSL3, ACSL4, ACTL6A, ACTN4, ACTR2, ACTR3, ADAM10, ADCY7, ADH5, ADI1, ADISSP, ADNP, ADRA2A, ADSS2, AGMAT, AGPAT1, AGPAT5, AHCY, AIM2, AKAP8L, ALCAM, ALDH1A1, ALG5, ANG, ANGEL2, ANKRD6, ANP32E, ANXA7, AP2M1, AP3S1, APC2, APOL2, APOOL, APPBP2, APPL2, ARGLU1, ARID4B, ARMC1, ARMCX5, ARPC5, ARPP19, ATG2B, ATG9A, ATP11B, ATP5MG, AUH, AVL9, BCKDK, BEX3, BHMT2, BMP2K, BRWD1, BSG, BTAF1, BTG2, BTN2A1, BZW1, C14orf132, C17orf75, C1orf116, C5orf22, CA2, CAB39, CABIN1, CACNA1E, CACNA2D1, CADM1, CALCOCO1, CAMSAP1, CAND2, CANX, CAPZA1, CASP8, CAST, CAVIN2, CBR4, CBX3, CCL4, CCND2, CCNG2, CCP110, CCT4, CD164, CD46, CD79A, CD83, CD8A, CDADC1, CDC42EP1, CDC50A, CDC7, CDK2, CDKN1B, CDKN2AIP, CEP104, CFP, CHCHD2, CHD4, CHMP2B, CIDEB, CILK1, CKAP2, CLDND1, CLEC1B, CNDP2, CNTN6, CNTRL, COA3, COMMD8, COPG1, COPS2, COPS4, COX7A2, CPLANE1, CPNE3, CRLF3, CRTAM, CRYBA1, CRYZ, CSDE1, CSK, CSNK1A1, CSNK1G3, CSNK2B, CSTF2T, CTR9, CTSZ, CTTN, CUL7, CXCL2, CXCL8, CXCR4, CYCS, DCK, DCP2, DCTN3, DCUN1D1, DDHD2, DDX3X, DDX60, DEGS1, DENND4A, DESI2, DGLUCY, DHX29, DIMT1, DLAT, DLGAP4, DNAJA1, DNAJB9, DOP1A, DSE, DUS1L, DUSP1, DYNC1I2, DYNLL1, DYNLRB1, DYNLT3, EBF2, EDRF1, EFNB3, EFR3A, EIF3K, EIF4E, ELK3, EML2, EML3, EML4, EMP3, EPB41L3, EPM2AIP1, ERAP1, EREG, ETF1, ETFA, EVI2A, EXOC7, F13A1, FAM107A, FAM110B, FAM124B, FASTKD2, FBRS, FBXO28, FBXO5, FIRRM, FLII, FMNL1, FMR1, FNBP4, FNTA, FOSL2, FOXJ2, FXYD6, G0S2, G3BP2, G6PC3, GABPB1, GABRA3, GARRE1, GHITM, GIMAP4, GIMAP6, GINS3, GLO1, GLUD1, GMFB, GNE, GOLGA8A, GPN1, GPR171, GSPT2, GSTM1, GSTM2, GSTP1, GTF2H1, GUCA2B, GYS2, H2AC6, H2AZ1, H2BC12L, HACD3, HAUS6, HDAC5, HDLBP, HECA, HERPUD1, HEXB, HGF, HHAT, HLA-DRB4, HMGN2, HMGN4, HNRNPA0, HNRNPA1, HNRNPC, HNRNPDL, HOXA1, HS2ST1, HSD17B12, HSDL2, HSPA9, ICAM2, ICE2, IDH1, IER2, IER3, IFFO1, IFIH1, IFIT5, IFNGR1, IFRD1, IL1B, IL21R, IMP3, IPCEF1, IPO7, ISCA1, ITGA5, ITGB4, ITGB5, ITSN2, IVNS1ABP, JCHAIN, JMJD1C, KARS1, KCNAB2, KCNE4, KDM3B, KDM6B, KDM7A, KHDC1L, KIF16B, KIF2A, KIF3A, KLHL9, KLRC4, KPNA3, KYAT3, LAMTOR3, LAPTM4A, LARGE1, LBR, LDHA, LEPROTL1, LFNG, LILRB1, LILRB3, LIMA1, LMNA, LPXN, LRIF1, LRPAP1, LRPPRC, LRRC8B, LSM12, LSM6, LY75, LYL1, LYPLA1, LYPLA2, LYRM1, MAFK, MAN1A1, MAN2C1, MANEA, MAP3K11, MAP3K3, MARCHF7, MAT2B, MBNL1, MCM2, MCMBP, MCUB, MDH1, MEAF6, MED23, MEPCE, METTL18, MFF, MGAT2, MICU2, MINPP1, MLH3, MMADHC, MMP13, MMS19, MOB1A, MOB4, MORC3, MRFAP1L1, MRPL13, MRPL33, MRPL52, MRPS10, MRPS35, MSH3, MTMR6, MTNAP1, MTREX, MUS81, MYLK, MZF1, NALF1, NANOG, NCF1, NCK1, NCOA4, NDFIP1, NDUFAB1, NDUFAF3, NDUFB5, NECAP1, NEK7, NETO2, NFAT5, NFE2L2, NFIB, NFKBIA, NHP2, NOLC1, NRG1, NRG2, NSL1, NTF3, NTSR2, NUP107, NUP133, NUP153, NUP37, NUSAP1, OAZ3, OBI1, ODC1, OGA, OGT, OR10H2, OSBPL11, OSBPL3, OSBPL8, OSTM1, OXTR, P2RX1, PAK2, PANK2, PAPOLA, PAPSS1, PARK7, PAXBP1, PBX3, PCK1, PCMT1, PCNA, PCYOX1, PDE4B, PDGFC, PDIA4, PDS5A, PELI1, PF4V1, PGLS, PGRMC1, PKM, PLA1A, PLA2G4A, PLA2G6, PLAC8, PLP2, PLXNB2, PMCH, PNISR, PNPLA2, POLE3, POM121, PPID, PPL, PPM1B, PPP1R15A, PPP2CA, PPP2R5A, PPP2R5C, PPP3CB, PREB, PRELID3B, PRKAR2B, PRPS2, PSMA2, PSMD10, PSMD5, PTGES3, PTGS2, PTK2B, PTK6, PTPN12, PTPN13, PTX3, PUM2, QTRT2, RAB11B, RAB14, RAB33B, RAB3IL1, RAD21, RAP1A, RASSF8, RBBP4, RBL1, RBM3, RBM39, RDX, RECQL, REEP5, RESF1, RETREG3, REXO2, RHOG, RIN3, RIPK2, RIPOR1, RNF11, RNF138, RNF44, RNGTT, ROCK1, RPAP3, RUFY1, SACM1L, SAR1B, SARDH, SCAF8, SCAP, SCP2, SDHAF3, SELE, SERBP1, SERINC1, SERP1, SERPINB9, SF3A2, SGK1, SHLD2, SHOC2, SIRT7, SLBP, SLC22A2, SLC25A32, SLC39A14, SLC39A6, SLC4A8, SLC67A1, SMARCB1, SMCHD1, SMNDC1, SMPDL3A, SMPX, SNAP91, SNCG, SNRNP27, SNTB2, SNU13, SNX10, SOCS5, SP3, SPATA20, SPATS2L, SPCS1, SPCS2, SPCS3, SPINK2, SRP72, SRPRB, SRRT, SRSF1, SRSF3, SRSF8, SRY, SSR1, STAM2, STAT1, STK4, STRADA, STRAP, SUCLA2, SUCLG2, TAF13, TAF7, TANK, TARDBP, TAS2R10, TBC1D4, TBC1D9B, TBK1, TBL1XR1, TCEA1, TCF25, TCFL5, TDP2, TEX13A, TFB2M, TFE3, TGFB1, TGIF2, THBS1, TIGAR, TIMM17B, TIMP1, TIPIN, TLE4, TLN1, TM2D3, TMCO1, TMED10, TMED5, TMEM123, TMEM131L, TMEM14A, TMEM14B, TMEM33, TMEM38B, TMEM41B, TMPO, TMX1, TNF, TNFAIP3, TNFRSF11A, TNFRSF17, TOMM70, TP73, TPP1, TRHDE, TRIAP1, TRIM37, TRIM52, TSC22D1, TSN, TSNAX, TSPYL1, TSSC4, TUBB1, TUT4, TXNDC9, TXNL1, UBAP2, UBE2J1, UBE2N, UBE4A, UBFD1, UBL3, UPB1, UQCRC2, UQCRFS1, UQCRQ, URI1, VAMP2, VAMP7, VAPA, VBP1, VEZF1, VNN1, VOPP1, VPS13C, VPS26A, VPS4B, VRK3, WAPL, WDR11, WDR26, WDR45B, WDR7, WSB2, WTAP, XPO1, XRCC5, YARS2, YPEL5, YTHDC1, YWHAQ, ZBTB16, ZBTB24, ZBTB40, ZDHHC13, ZDHHC17, ZFAND5, ZFAND6, ZFP36, ZMYND11, ZNF107, ZNF140, ZNF189, ZNF217, ZNF267, ZNF331, ZNF45, ZNF468, ZNF516, ZNF75D, ZPR1

Column: pone.0253037.s002.xlsx-Brain_Blood-Gene
Genes (52): ACTN4, ACTR3, AP3S1, APC2, ATG9A, AUH, BZW1, C5orf22, CABIN1, CACNA2D1, CALCOCO1, CAND2, CBR4, CBX3, CCND2, COMMD8, CYCS, DCK, HDAC5, ISCA1, LYRM1, MAP3K3, MAT2B, MRPS10, MRPS35, MTMR6, MZF1, NDUFB5, NETO2, NUP133, PGRMC1, PPP2CA, PSMD10, RAB14, RNF11, RNF44, SCAP, SLBP, SPCS2, TBC1D9B, TMCO1, TMEM14A, TMEM14B, TSNAX, VAPA, VBP1, VPS13C, WSB2, WTAP, ZDHHC13, ZDHHC17, ZMYND11
